Paper: PMC6555970 (part 1 of 2)
Source: Rummagene, which extracts columns of genes from supplementary tables. Genes are given as human symbols even where the study used another organism, and not in the table's order.

Column: 40246_2019_210_MOESM2_ESM.xlsx-DRG_LF_mammals-Gene; 40246_2019_210_MOESM2_ESM.xlsx-DRG_RS_mammals-Gene; 40246_2019_210_MOESM2_ESM.xlsx-DRG_LF_birds_reptiles-Gene; 40246_2019_210_MOESM2_ESM.xlsx-DRG_RS_birds_reptiles-Gene; 40246_2019_210_MOESM2_ESM.xlsx-DRG_LF_fishes-Gene; and 1 more
Caption: missed misnamed genes. Content analysis was performed through the “duplicate values” function of Excel **2**  Table S2. DNA repair gene analysis (XLSX 95 kb)
Genes (151): REV1, MPG, RAD52, POLI, RRM1, ERCC3, GEN1, ATRIP, GTF2H5, ENDOV, MUS81, RAD50, MRE11, SEM1, REV3L, RIF1, POLQ, MAD2L2, SLX4, MLH1, RPA3, PARP1, NTHL1, MNAT1, FANCM, RPA1, XRCC3, PARG, CHEK2, NEIL2, ERCC6, GTF2H2, RAD51C, MUTYH, RAD17, RAD51, FAN1, SMUG1, XRCC1, PMS2, POLB, UNG, RPA2, RAD21, POLM, PARP2, NHEJ1, TDG, SLX1A, BRCA2, POLE, NEIL1, TP53BP1, ERCC1, MGMT, RAD54B, PRKDC, BRIP1, PMS1, FANCD2, SPO11, XPC, CLK2, MSH2, NBN, CHEK1, POLH, FBXL2, XRCC5, RAD51D, GTF2H3, LIG3, XPA, FAAP24, XRCC6, XRCC2, CDK7, TREX1, POLA1, MSH5, XAB2, POLG, ALKBH3, DMC1, PARP3, APTX, RAD9A, XRCC4, MDC1, FEN1, APEX2, BRCA1, HUS1, RAD51B, PER1, FANCA, RAD23B, FANCI, MSH3, RAD1, POLD1, MMS19, FAAP20, MLH3, RRM2B, RRM2, CETN2, EME2, FANCE, UVSSA, POLL, FANCF, RAD54L, FANCG, EXO1, TOPBP1, RAD23A, SLX1B, LIG4, POLN, PALB2, PNKP, TP53, GTF2H1, CCNH, SMC6, ERCC4, ATR, APEX1, PCNA, FANCB, ERCC5, MBD4, DDB1, ALKBH2, GTF2H4, MSH4, LIG1, FANCC, OGG1, POLK, NEIL3, RBBP8, FANCL, MSH6, EME1, ERCC8, DCLRE1C, ERCC2, DDB2, TREX2

Column: 40246_2019_210_MOESM2_ESM.xlsx-Gene_relative_rate_R_to_LF-TREX1
Caption: missed misnamed genes. Content analysis was performed through the “duplicate values” function of Excel **2**  Table S2. DNA repair gene analysis (XLSX 95 kb)
Genes (149): FBXL2, MSH4, ERCC2, XRCC1, FANCB, DCLRE1C, FAN1, MAD2L2, MSH3, ERCC3, MSH6, XPC, RBBP8, TP53BP1, CCNH, RPA3, PRKDC, MLH1, RAD51C, PARP3, NTHL1, RAD50, XRCC5, MPG, ENDOV, POLM, XRCC4, DDB2, CDK7, XPA, ERCC4, MSH2, BRCA2, NEIL3, FANCE, DDB1, RRM2B, TREX2, PARP2, ERCC1, CHEK1, RAD51, EME2, GTF2H1, ERCC6, NBN, RPA1, POLK, SEM1, POLE, CHEK2, FAAP20, LIG4, POLI, RAD54L, RAD23A, MGMT, SMC6, NEIL1, FANCG, PMS2, PARG, ALKBH2, LIG1, RIF1, UVSSA, ATRIP, RPA2, SPO11, XRCC2, XAB2, MLH3, TDG, POLN, MSH5, BRIP1, APTX, NEIL2, FANCC, HUS1, RAD9A, POLH, MNAT1, XRCC3, REV1, SLX4, EME1, SMUG1, NHEJ1, PARP1, GEN1, PCNA, RAD1, POLB, DMC1, SLX1A, POLA1, TP53, ATR, PALB2, RAD23B, POLL, RAD51D, PMS1, POLG, GTF2H2, RAD17, FEN1, APEX1, FANCM, OGG1, CLK2, GTF2H5, RAD51B, FAAP24, GTF2H3, POLQ, ERCC8, PNKP, EXO1, APEX2, FANCA, GTF2H4, CETN2, ALKBH3, REV3L, UNG, PER1, MUS81, RRM1, FANCD2, RAD54B, XRCC6, TOPBP1, FANCI, POLD1, MMS19, MUTYH, MBD4, LIG3, FANCL, FANCF, RRM2, BRCA1, MRE11, RAD21, MDC1, ERCC5, RAD52

Column: 40246_2019_210_MOESM1_ESM.xlsx-LF_genes_R_genes-Common_genes_in_all_LF_species_not_found_in_common_genes_of_R_species
Caption: common genes were compared. This was performed through the “unique values” function of Excel 20**1**  Table S1.Pathway analysis by PANTHER (XLSX 137 kb)
Genes (1532): EIF2AK3, RAB3GAP1, CDKN2C, KIF7, MRPL15, RNF32, WRN, ANGPT2, CFAP221, PDZD8, CABP1, PSMA4, PRPF18, WDR77, UBA6, KNOP1, NAA30, NUDCD2, IDE, WDR48, PIGW, TMEM179, PARL, RAB22A, ACO1, BLMH, IPO13, RNF185, TMEM116, NOG, CRTAM, CCNK, TYRP1, TTLL11, PDHA1, CCDC34, HSPA12A, PTCHD1, DPH7, EXOSC3, PSTPIP2, MYBBP1A, ATG14, F2RL2, TCERG1, MOCS1, TUBGCP4, SOCS2, LRRC3B, RRBP1, ARMC2, RPA1, ZFYVE1, GATAD2A, CPM, SLC35E3, KCNF1, TMEM175, CEP85, STK38, ASB14, BUB3, ZNF800, CLDN11, ELAPOR2, DONSON, EXOSC8, CUL5, SMG1, NFAT5, OGFOD2, SGTA, SNRNP35, CALHM3, RPL13, RMC1, CREBL2, DRGX, BRAT1, ACADSB, MAL2, PEAK1, CEP57, FOXK1, OGFOD3, PTHLH, ANKEF1, PSPH, FBXO43, CASP6, ACER1, PPP2R5E, PSMB3, NPY5R, TMEM128, NOXO1, BCAS1, MYOM3, SNX30, PSMD5, PARD6B, KCNS2, MED16, SLC13A3, IFT46, MXRA5, TECPR2, GABRA6, HYOU1, SCG2, NGEF, ANGPTL3, NEK3, DNAL1, TNNT2, TRIB1, FDXR, FAM163B, BMAL1, MTDH, PEX12, HIVEP2, ITFG2, FNIP2, ARID2, THBS1, NCLN, CCDC170, CSF1R, ARMC8, RMDN3, POLR2B, DCTN4, PTCD3, ANXA5, RNF10, ETS2, LMBR1, NKAP, GPR19, LSM6, TMEM11, NOL8, ANKRD12, CCNB2, MED15, ANGEL1, ATIC, DSP, COL9A3, ACKR4, KIF11, RIMS4, PMPCA, TAF11, TYW3, EDN1, TK2, NME7, TNFAIP6, ORC1, SLC49A3, WDR25, RNF34, MAML1, SLC35F5, PRKRIP1, PCID2, CAMK1G, DAZL, SLC35G1, TSEN2, RPL10A, ANKRD49, PHF12, PTGR3, MCM2, ATG4A, CSGALNACT1, MAP3K1, DDX51, SPAG9, PCM1, NUFIP1, CFTR, RHOV, TMF1, FLII, SLC15A1, TAF1B, SPICE1, ZDHHC8, STIL, LHX8, TXNDC5, LRP12, BMP10, NDUFA10, YIPF3, ATP13A1, PDCD10, MYOT, ERP44, DNAJA4, METTL23, VAC14, EDARADD, CFAP161, ZNF598, LRRC73, SMC4, LRRC17, NAV3, ABCC8, ANGEL2, ALCAM, ADAP1, GOLGA1, TM2D3, APPBP2, SNU13, RNF216, MB21D2, LCT, CCK, DDX17, KERA, SLC25A27, RXFP1, ELMOD1, GBF1, PRPSAP2, HPS3, ELP6, PSMA3, FBXO5, MICOS10, ASCC2, ACAP2, EBAG9, KIAA0930, ZNF608, VPS54, PPP1R17, DHX15, CRBN, SAAL1, NUP214, AIMP1, TES, CNGA1, CDK17, BCL2L13, ZCCHC24, CTNNBIP1, ALKBH3, RPS12, FAM151B, CHODL, WIF1, BACH1, SNX11, NUCKS1, GLRX2, RNF141, CREM, POLDIP2, PLA2G12A, CLINT1, DDX31, HDGFL3, TBXT, KIF26B, NUP88, FAM91A1, TRPC4AP, C1QTNF2, AHSA1, TMEM242, TASOR, ANAPC10, BBS9, LAD1, SBDS, DHCR7, PHF5A, GPR20, SETD9, DLST, SLC25A46, GNB1, RNF168, STX7, SLC41A1, NGLY1, EXOSC7, SLC32A1, PAX5, RAB3IP, TSPAN2, RALGDS, MLF1, GNL2, GTF3C3, EPHX1, TCTN1, F5, SSX2IP, SYNM, LYPLA1, PSTK, TMEM100, YEATS2, MGME1, GALNT7, RUVBL1, NUDC, SMARCB1, ADA, CD247, BAZ1A, TCAIM, STAB2, IDH3A, GORASP1, CDADC1, PPP1R21, PITPNM3, GORASP2, ZNF281, INTS1, NUDT4, SDCCAG8, PGD, TMEM131L, MMRN2, MED30, DNTT, RPP40, AGK, RPLP0, COLEC10, ABTB1, LLPH, CTSZ, METTL18, GLYR1, CDC16, PCK1, THEMIS, RNF4, ATF1, PPP2R5D, SNCAIP, ADAMTS13, DEPDC7, R3HDM1, LSM4, EXOSC9, ITGB4, SULT4A1, IK, UBE2J2, CD40LG, ABHD2, REEP2, UGGT1, SDHD, SAV1, PEF1, NOM1, MTRR, FASTKD2, GTF2E1, HAS2, VRK1, SLX9, CHRM2, POFUT2, RBBP4, TMEM196, NOL9, WWC3, CERS3, SMNDC1, PREX2, B3GNT9, PODXL2, FAM221A, PELI1, HAUS3, MED28, CCDC80, ZDHHC12, NDUFA6, CHMP6, DAG1, ZNF609, GSKIP, TGFBI, SNX5, ZBTB33, VGLL4, PACRGL, B3GNT2, PDE12, CDAN1, CNOT9, DMBX1, NPHP3, GPS1, SAMM50, MARCHF5, RPL7L1, DNAAF4, DBH, VIT, TMEM60, GCH1, SETD7, FDFT1, MRPL42, CISD1, XRN1, CIAO2A, FGF3, QTRT2, POLR1B, RFX7, GRPEL2, RAD54B, AURKAIP1, SMAD6, CLDND1, PPP4R3B, HHATL, FBXO15, FLNB, OSGIN2, MMAA, PDCL3, GMEB1, SEC22A, NSUN3, ZNF830, CNEP1R1, CEP97, BOK, KDM2B, CDPF1, TMEM33, SNAP23, PHLPP2, FBXO11, QKI, GABPB1, SLC25A43, CIB2, SLC9A8, LRTM2, LONP1, DHX37, ARFGEF1, IER3IP1, CCDC126, TMEM168, PRKAR1B, LRRN1, EXD2, COG7, TM2D2, XRN2, KMO, ETAA1, ELK4, NIT2, TEF, DIS3L, PDXK, CYTH3, RPP30, F9, FAM168B, RBM46, DRC9, CCNE1, DLGAP2, RALGAPA1, UTP15, TRAF3, ARFGEF3, GLRX3, RAD51AP1, PSEN2, RACGAP1, ESD, BICDL1, AFDN, SDCBP, RPS6KA5, BORA, KLF7, RPS13, GTSE1, TERT, FUCA2, CNTN2, BPHL, HS2ST1, CDC5L, PDGFRL, PRELP, ATCAY, TBC1D2B, CLMN, SLC25A21, FOXO3, NDC1, VPS39, CCDC171, SIK3, ARHGEF37, TMC5, COMT, FAM8A1, PEX2, TUBGCP5, PCGF6, PRRX1, TIMP3, KCNE2, MTHFR, ZNF366, KMT5A, MAB21L3, KIAA0586, EFCC1, SF3B3, EEFSEC, ZNF622, DCTN3, PALMD, RNFT1, UNG, ZHX1, ALG11, ADCY7, DLEC1, ENTPD3, INPP5D, MTX2, FOXK2, RRH, ADPGK, DHX29, GRAMD1B, EIF5B, PTPRA, LUC7L3, CLTB, CEP162, NEK4, ZC3H14, MPPE1, LHFPL6, CCDC149, ABTB2, NF1, ADIPOR2, ANAPC4, PTPA, SLC5A11, FGG, RALGAPA2, GRAP2, MAPK15, CBLB, CUEDC2, KLHL38, CREB3L1, LRRK2, REST, SYCP1, FBXO33, EMSY, NCAPH, ESM1, DLL1, SLC6A15, EXOC6, SLC39A3, GCLM, LRRC45, CRYGN, RPP14, PDP1, TMEM67, MYDGF, MAPKAPK3, SVOPL, ALKBH1, SNAP25, ERG, CENPU, PMPCB, PRCC, WDR59, IFFO1, ITK, NPY1R, PLEKHA3, NARF, TMEM154, CHGA, EMP2, SEC16A, VASH1, MKS1, RCAN2, GFRAL, SLC25A42, MYCBPAP, HNRNPH3, LRRC18, ANKRD6, ISCA2, ENTPD4, NOC3L, SCML4, NRDC, TP53INP1, NDUFAF6, HELZ2, PEX26, OPRL1, ZNF385B, USP48, CCDC40, TAPT1, HOXB9, FAR1, KLHL12, AGTR1, MEIG1, TCP11L2, SAMHD1, MIGA2, SPIC, ARFGAP2, ZNF839, BCORL1, DEPDC1, MCC, LRRC57, WDR36, NUDT19, CCNA2, GPRC5B, SLC39A6, LPAR6, COL6A1, UBA3, FAM161A, TMCO4, ZFAND6, TRAPPC2L, TFDP1, PLA2G15, DLAT, TTLL1, PET117, TRNT1, TCP1, CBFB, ADD3, FKBP7, ZUP1, ATR, RGS7, KATNB1, LRRCC1, TBC1D9B, RAB14, VASH2, DUSP16, PDAP1, ATP6V1C2, ZNF423, IL17RD, ZFAND3, MTFMT, UTP20, ILDR1, CEP55, EML1, RAD21, CKAP4, ATP6V0A1, SLC38A9, RNF144B, ALPK1, BUD31, TMX4, WSB1, RFC3, SLC5A3, PUS10, MTFR1, NUP153, FOXG1, MRPS14, MTFR2, RBMS1, SLC67A1, DNAH3, PDIA5, AACS, OPN5, PIAS1, DNAAF10, COL6A3, PNPLA8, EHF, KCNJ13, INTS7, SEPTIN8, RFWD3, ARHGEF28, TMEM18, ZSWIM7, MED6, SLIT2, ATXN3, AGTRAP, WDR3, UPB1, RSAD2, GUCY1A1, GOLT1A, ZNF536, CEP85L, CNOT2, ADCK1, OTUD4, DENND3, DNA2, LYRM4, TUT4, SMURF2, MYOZ2, VWC2L, TMA16, PMCH, ZNF318, RAG2, NRAP, C1QTNF7, RLIM, PLEK2, SDC3, POSTN, DBR1, CDK9, THRAP3, FANCM, TMEM250, EXTL2, NCSTN, SMC3, CNMD, NDUFAF4, NEUROD6, NCOA5, TASP1, HHAT, RBM20, CEP170B, RGMA, PSMD6, ALG8, PRDM1, CENPV, FBXO38, GNB5, ERN1, POLR1E, PPP4R4, NFKBIA, SPRED2, SATB1, BFAR, UBXN10, RANBP3, NET1, GFM2, APOO, UBP1, MVK, DNTTIP2, BRD3, SLC5A9, FBXL8, ATP5PD, ANKRD55, MYPN, SRP54, COG2, TOR3A, HS3ST5, FZD10, TEC, ENY2, MLH1, ANXA11, TCEA1, DUSP26, CHRM5, HINT3, PIAS2, MYMK, DNAH10, FARSB, BTAF1, ACP1, PGAM5, CSRP3, ATOH7, STX6, ARF6, BLNK, TIGAR, AMN1, NUP37, AP4S1, CSGALNACT2, LYSMD3, CDCA4, DDX10, MAGT1, TOP1, POLR3E, B3GALT6, DMXL2, KCNJ6, PEX10, MGAT5, TAOK1, PTN, BAG1, TRMT13, CLCN7, ABCF2, PIGX, HAO1, BRIP1, VTA1, DHDDS, RTRAF, MIPOL1, POLR3A, CHST12, PHF21A, DKK2, PDE10A, FABP1, YBX1, CHFR, DDX27, ALKBH4, DEK, PPP1R42, LRRC31, SH2D4A, SPACA9, DRC4, SMAP2, GLT8D2, CCNT2, SLC45A4, PIGU, STARD3, MRPL38, HIBCH, PHOSPHO1, RPS7, RTCA, IFT88, NIPAL3, ABHD6, PPIL6, ATG16L1, TOP3A, TFIP11, AHI1, TTC12, RPL6, PRTG, ARHGAP1, GRK6, UBOX5, MAT2B, ANGPTL7, TANC1, BTF3L4, SPDL1, GNB1L, ITPK1, LTV1, LRRC8D, WWC1, UVRAG, STK26, CAPN9, DIO2, PLA2G6, PCGF5, RNF152, PRDM2, SHMT1, KIF26A, COQ4, MYCBP, SLC39A13, PANK4, FAH, PTDSS1, GPR160, ITSN1, ABCE1, C2CD2, NPHP1, NRP1, PPP2R5A, PSMG3, SMPDL3A, SQSTM1, KIN, BLOC1S6, CTTN, AP1S2, TMEM64, FHL3, KCNK13, ARRDC1, SNX19, CCDC51, EPGN, SLC66A1, ULK2, SCAF8, RWDD3, RHOBTB1, SORL1, PISD, DYNC2I1, TSPAN8, WDR11, FRS2, RPL21, DYNC2I2, MTMR1, RAB5A, UBXN2A, CDCA3, MRPL32, MRPL37, POMGNT2, PWWP2A, DGCR2, NCDN, SURF2, UBR2, CLIC4, UGP2, CA7, WDFY1, PLPP7, INPP5E, TMEM63C, TFB1M, PDE5A, KPNA5, DOCK10, PYCR3, SDC1, TOB1, STRADB, PPM1G, MAP7, VRK2, CHGB, TMEM97, NISCH, MTERF2, KLHL36, CLTRN, UBR5, GRP, ACOT7, G3BP1, MCTP2, FAM76A, NT5E, CMIP, TMEM129, OGN, NIPSNAP2, STARD13, UBE2G2, MLLT1, YTHDF1, JAZF1, DDX18, RFX6, USP31, HELLS, NMBR, USP34, GALNT2, GFI1B, TMEM130, KBTBD12, STX17, DNAJC8, GREM1, NOS2, MPHOSPH9, TMEM26, ETFA, LAYN, AP5Z1, ANO10, ANGPTL1, UFM1, MCU, DTD2, VTI1B, CNOT11, LRRIQ1, GDF10, CDK1, G0S2, GRPEL1, ADAMTS3, SLC1A2, SALL3, MRTO4, MEP1B, CCT4, ZHX3, RAD18, FBXL5, ITPA, SNAPC4, CHL1, ZNF804A, CLN6, HEY1, GPATCH2, PRDM5, TTC39A, SMG7, PPEF2, CHMP7, SSH1, RFC2, ATL1, PTGR1, CCNJ, FTCD, SLC20A2, SUGT1, MAP3K8, TRIT1, ZBTB1, OSGIN1, IREB2, VEZF1, PLXNB2, VIPAS39, MSL2, RAN, EIF2AK1, SGSM3, GPHB5, BRPF3, HSF2BP, RFTN1, FBXO22, AP4B1, RPS19BP1, RTKN2, NMRK1, FUBP3, CMAS, AP1S3, CCDC117, CRY1, DECR1, ABITRAM, PLPBP, ANKRD1, DESI1, ARIH2, NDUFB10, ESF1, THOC7, HIP1R, MCM10, TWF1, KCNQ2, RNF128, PYGO1, MPC1, SKIC8, PAN3, CDR2, ZDHHC21, CLUL1, ZCCHC14, HIF1A, MORN3, GTF2B, SCPEP1, MED17, SLC8B1, EIF3M, CARF, ARMC6, SLC66A3, CCND1, CALB1, RBL2, FNIP1, NFATC2, PPM1D, DPY19L4, TAF2, SGO1, HSPA14, QRICH1, BCL10, ARID4A, CCPG1, ENPP6, ELOVL4, TPI1, KDM5B, DENND11, ENPEP, OTUD3, PLEKHO2, NUP35, OFD1, THADA, DNAJA3, XPOT, MMAB, NKD1, COPS3, PSMD2, GPR21, GID8, TGFB3, AKIRIN2, NLRX1, REV3L, ABI1, HPS1, CIB3, GPR155, TMEM215, CHPF2, TAF7L, APCDD1L, MCM8, NEK8, SS18L1, GUCA1A, GCFC2, TPST1, UGCG, CACYBP, LRRK1, TJAP1, SUMF2, GET4, CPLX4, PCGF3, FOXN1, SFR1, GLT1D1, MRPS25, HEATR1, SERTM1, ABCC4, EEF2K, FASTKD5, SH3YL1, TUBD1, NEK11, CLTC, RAD51, FAM124B, TEX9, MED23, FSD2, SUGP1, PDCD4, CRTAC1, LIMK2, TBCCD1, AVEN, GEMIN4, TRIM37, EPHX4, SPPL2A, KCNB1, SDF4, WDR4, FGD4, KBTBD13, TYR, SRP19, SLC67A2, FANCG, FAM171B, COL6A2, GALK1, PRKX, TBCK, CAMLG, TAF5L, ZNF706, FAM135A, CCDC62, MTREX, BTBD9, AASS, JAK2, SLC18B1, GTF3C4, RASSF9, SIMC1, TRABD, ATAD1, TMEM120B, NMNAT1, MAD2L2, RIC3, BCLAF1, METRNL, TXNL1, NT5C2, METTL9, ERI1, TIPIN, MTOR, YAF2, RNF169, ZRANB2, PPARGC1A, ELP1, RMND5A, DHRS7B, EIF3I, NUDT1, REEP3, DTNBP1, ANKLE2, SNX10, ZNRF3, TFEC, ENPP4, COMMD8, SHANK2, ABHD8, PLGRKT, PDPR, SLC16A6, FAIM, TYW5, SPAG6, SPSB3, NUP50, UBAC1, MANBAL, GRHL3, ORC6, KCNH5, LZTS3, KIF2C, BEST3, SREBF2, KREMEN1, TIMM9, IKZF5, MYCT1, NAA60, ERGIC2, POFUT1, RPN1, RNF212, TRAF7, TCF24, WDR7, RNF130, PIGL, TTF1, UBASH3B, SH2D4B, GPR137C, MUL1, SURF6, KCTD3, STON2, LRRN2, ATP13A3, SLC25A38, UBE3C, STAM2, PPFIA1, IFT27, CLCC1, TRMT10A, ETFDH, RIPOR3, MSMO1, BBX, SYT9, GDE1, KCNS3, PHKG1, SHTN1, RPS6KB1, SLC5A12, SARDH, KIF3A, CNTD1, NECTIN1, CTNNAL1, OIT3, SACM1L, ASPG, TARS1, TBC1D32, MED13, FGFRL1, SLC7A5, SHROOM3, EPN2, STRBP, DICER1, NT5C3B, NDUFS7, KCNK5, CINP, CDR2L, CDCA7L, TPRKB, MLF2, TESK2, SYNE3, HIVEP1, HSPA9, RAPSN, ROR1, CAT, GDAP2, ARHGAP19, CALML4, SPATA20, RNF139, GMPS, CWF19L2, ZBED4, SERINC1, SMIM3, TRIAP1, TRIM32, CDC23, MIS12, TMX1, POU2AF3, SUPT3H, FKTN, EPB41, TGFBR2, MSGN1, FADS6, USP42, CTDSPL2, FAT2, LCMT1, DHTKD1, UPK1B, SLC25A19, SPG11, ANAPC7, RADIL, SLC13A1, GOLIM4, UBN1, YTHDC1, HMOX2, TRAF6, MTERF3, PLPP5, MCTP1, GPX7, TBC1D8B, PLOD1, MMD2, ADAM17, PSMC1, BECN1, PPM1E, TP53BP2, FBXO3, XPR1, BRD7, PLPPR5, VIPR2, ADAMTS9, BUB1, AK2, RBM18, PARG, CCN4, NGF, LAPTM5, PDCD2L, GAREM1, METTL6, RBM45, WFS1, PIK3CD, ZNF341, PFKP, TMEM38A, RTF1, NT5C3A, KLHL22, TG, EIF4ENIF1, FLT3, CHUK, CWC25, RANBP9, PTAR1, ZMYND12, RHAG, CEP76, RNF180, GAB3, BMPR1A, URI1, SIN3B, HACD3, CAPN7, OLFM1, KAT6A, DNAAF1, SOBP, RICTOR, LPGAT1, CPTP, NFASC, CCT2, CHD1L, IL12B, FBXL22, IGF2R, PLEKHA1, CRYAB, TTC19, PRR5L, CHEK2, TMEM184B, FNDC7, ADAT2, NUP107, YME1L1, TMEM266, JAG1, HDGFL2, FBXW8, RBM26, NADK, NCOA3, IGF1, EVC2, TMEM248, ASB5, DUS3L, RPS14, WDR53, CNTRL, NBR1, RETREG1, NTNG1, ULK1, ZNF438, ADHFE1, RRP7A, GYG1, MRPS15, CFI, TBCEL, MALT1, KPNA6, WRAP73, RMND1, ALKBH2, GPR52, TMEM184A, DAZAP1, ARFRP1, GLOD4, USP32, LACC1, GPR75, JPT2, DDX59, GRAMD2B, ANKRD46, GABARAPL2, NKIRAS2, DCUN1D1, MYOZ1, KTN1, QDPR
